Paper: PMC12264462
Gene lists read by software from the paper's tables and supplementary files (Rummagene). Names were converted to human gene symbols, whatever the organism studied; row order is not kept.

Column: ADBI-9-2400583.nxml-Table_1-Target_gene
Genes (5): MAP1LC3B, SIRT1, GAPDH, FOXO3, FOXO1
